Paper: PMC12330160 (part 2 of 10)
Source: Rummagene, which extracts columns of genes from supplementary tables. Genes are given as human symbols even where the study used another organism, and not in the table's order.

Column: 12967_2025_6908_MOESM1_ESM.xlsx-sheet_4-Unnamed_10
Genes (1421): AXL, PITHD1, GPR141, ZNF556, EDNRA, EVX2, TYW1B, TAX1BP1, PDE11A, PIK3CB, ZFP1, SMC5, CLDN8, SLC39A7, MOV10L1, TMEM217, TPCN1, LYPD5, CLEC1A, THEMIS2, PRDM1, SYT16, CLGN, BBS9, SYNE3, CDH10, SMO, NUTM2A, EXOSC5, SMR3A, AKR1B1, C4A, EIF4A2, EIF3J, HMX3, GPBP1L1, FOXE1, ERICH1, SFT2D1, SLC4A11, YIPF4, P2RY10, CARNMT1, CFAP251, NOL4, IGFN1, SCAF11, SLC1A5, ADGRG5, IL13RA1, GPATCH8, SLC22A11, MAN2A1, MME, SGMS2, NES, HACE1, CUL1, GLDN, FOLH1, LRRC7, ZDBF2, NT5E, FNDC5, GUCY2C, PALM3, SLC5A3, MUC5AC, LCP2, USP24, USP13, MORC1, PIGO, MNX1, RPL7L1, SPECC1, EMILIN1, SUSD6, DUSP16, CD99L2, RBM38, TENM3, MTURN, GIMAP6, DNAH12, SHANK1, KAT14, FANCE, ACKR4, CHSY3, URGCP, TCAF2, RAVER2, MARCHF1, ZNF300, KLHDC7A, RNASET2, UGT1A6, ZNF707, PLXNA3, TDRD12, RDH16, NTAN1, BICRA, LIX1L, NSUN3, TBC1D22B, EXOC7, TTI1, TNFRSF1A, SLC6A1, TP53I13, SOX11, CSTF3, KRAS, GSTZ1, IQCE, BSND, RSPO2, B4GALNT4, ATP6V1B1, ZMYM1, TTI2, GPAM, RUNX1, MDGA1, PERM1, PRSS12, PKP3, VNN2, FASTKD2, FOXF2, LYZL1, SBSN, PPP1R3G, OBSCN, CELF4, ALPK2, DSG3, ADAM30, TGFBR2, ITGA2B, ZNF212, PHLPP1, PHLDA1, SPATA31H1, PDE4D, GOLGB1, OR10H1, E2F4, DDX54, PDK2, CNN2, CALR3, CDR2, HLX, LDHC, PKD1, OR4C13, OLFM1, C9orf43, PCDH15, TTC23, DENND4C, ADGRA2, CDH4, GABRA5, SLC17A6, ANKRD65, OR10T2, BRAT1, NOP53, OR6F1, SMAD2, USP6NL, DDC, TAAR8, PACSIN3, NUFIP1, TJP1, BUB3, POPDC2, SPMAP1, KLHL30, PCDH11Y, CSMD3, CES1, UNC13A, DCDC1, ZFYVE16, ETV3L, MAK, FLCN, PIGU, CBX3, LYSMD2, PROK2, OPN5, ZNF436, RP1L1, POTEB3, ENTHD1, C4orf50, LOXL4, NOP56, BRAF, ADAM21, TLE1, KLHL21, ZMIZ1, TMEM198, ZNF548, CFAP96, SOX9, OGDH, SYT15, ZNF783, PCDHA9, WDR87, RMP64, APOBEC1, TADA2B, NSRP1, ZHX2, CYP4X1, WNT9B, KCNA5, TARBP2, ATG5, TOX4, ASMTL, POPDC3, EXOC2, SZT2, CFAP44, NXPE2, IDE, PROSER3, MLLT3, HSD17B2, ZNF687, ITM2A, ST3GAL3, HAPLN4, FXR1, RAD51AP2, ACTL7A, PPP2R5A, CDC73, CLTA, LILRB1, VWA3B, GMPS, CNTROB, ZNF821, OR4L1, EXOSC4, CDK2, ZW10, ZNF101, KCNJ11, ACSS1, LONRF1, ANXA7, TST, HAL, NEB, CLEC2D, MORF4L1, NELL1, CHD4, TCP10L, SMAD4, MAST1, CTNNB1, GIMAP4, TMEM184C, PSG3, RGS20, TESPA1, OSBPL1A, GCDH, MARK1, KRT222, NIPAL4, DCBLD1, C6orf58, SRSF5, APC, IQSEC3, TTC6, PHF10, CACNA1A, PUS7, ZNF185, PIEZO2, EML2, PCDH7, CT47B1, FOXD3, ETV6, KCND1, RSRC1, HIPK3, ADRB3, VAX2, CUL5, ZNF30, ACTR6, RIMS2, ADGRA1, PLCB3, LPP, SLC25A40, FOXR1, PRKAA2, FBXO21, DKK4, USP3, SPTLC1, PLAGL2, CSNK1G3, MAGEL2, FOXD4L5, SIRT7, C1orf116, ELMOD1, LRRC70, CAPZA2, UBE2L3, SGSM1, EPHA2, OTOG, MARVELD2, MAP7D3, LPA, ZSWIM2, MKRN3, EWSR1, ABI3BP, IGHMBP2, PIK3R1, CCDC178, LZTS2, GANAB, SATL1, GRM4, PDZD7, SWI5, GIT2, TRIL, CCNB3, RBL2, PRKAR2B, SPATA31A6, TOM1L1, PCYT1B, SEMA5B, RANBP17, CCDC172, METTL22, AK9, POU3F3, LCE2B, PPP1R12B, AVPR2, PSPC1, LRRC36, AMY2A, OR6C65, NFASC, MPPE1, ZNF318, CIC, SIGLEC9, CPXM1, IL1RN, NPNT, FHOD1, TRIM66, RNF25, CYP27B1, ZFYVE1, RAB3D, MYCN, HOXD11, MTUS1, PPM1N, SLC12A7, ZNF57, GNAQ, IQCF3, RYR1, RASA4B, SNTB2, ZNF549, ZNF566, KANK1, ZNF619, ZNF540, SH3BP4, RAB5A, CFAP68, KCNC2, SKIDA1, MIOX, OTOL1, PRF1, ECI1, MCCC2, PPP2R3B, EFCAB5, STAB2, OR52A5, DHX29, CHRNA5, NARF, CDYL2, LARP6, SVOP, POU4F1, ATP10D, OR10H2, PARK7, SPDYE3, KIF6, RBM17, SKIL, OR6M1, NTSR2, MYO5A, SPATA31A1, PDZRN3, CDH13, KNDC1, STX2, PSMD5, ZDHHC17, ZNF701, HELZ, FAM193A, TCERG1, ZNF711, DUSP10, FGD3, CLSTN2, DLGAP2, ENTPD8, STRC, KCNJ5, SLC5A4, OR52N5, MICAL3, LYST, ACSL4, ZRANB1, LARP4B, RGPD2, ZNF605, CYP27C1, KRT10, LACTB, GFRA4, NEIL2, SEMA6A, TMEM38A, UBTF, PASK, TRIM45, CEP152, PRR35, TMPRSS3, XYLT2, CTNND2, CLYBL, TAS2R3, DEPDC4, TCEAL5, KRT26, CACNG3, CSHL1, CCDC88C, SUN1, BAG4, GAL3ST1, PRIMPOL, PPP1R26, SLC45A4, CDO1, TPP1, AKT1, CR1, UTP20, CAPSL, PLPPR5, SLC20A1, USP10, PLCZ1, IFITM1, MARCHF11, RPL22, GPX2, TTC39A, DORIP1, ZNF880, RNASE9, RGS12, GJA8, RP1, UBE2T, SLCO4A1, HNMT, GBP4, TPPP3, SCEL, IFIH1, RBBP7, GYS1, SNAPC2, MTA2, UBE3C, UGT1A7, ABCB9, BAHD1, SETD3, ARL14EP, CASQ2, OCLN, CGNL1, HOXC4, DMRTB1, WASHC2C, KMT2C, RHOBTB2, UPF2, WDR5, BMP8A, CTCFL, GPRIN1, CCDC18, SLAMF7, MAGEA3, HMCN1, MYOZ1, PHACTR1, IKBKB, GAB4, FOXP4, ARHGEF4, SLFN12L, LAMC2, IRX2, KLHDC2, SFPQ, NR4A1, FAM171B, KCNQ1, RSPO4, STAG1, ATP13A3, ZPLD1, APBB2, CUX2, TUBB8, ABCC9, GRK1, UNC80, PAX7, CDX2, ATF1, KLF13, LEF1, ALOX12B, RFX2, ACE, MSH6, FNBP4, COPS7A, JAK1, PCDHA5, SYT6, PCSK1, SNX7, FTCD, MAP10, ATAT1, AGGF1, OR4F17, LRRC37A2, RASAL1, PCSK4, SNX18, PRAMEF11, SLC17A1, ZNF441, RGS2, SARDH, DCUN1D3, CYSLTR1, OR5J2, SP9, SLC16A12, MAP2K5, B3GNT9, KPNA4, GTPBP6, P2RX3, HNRNPK, WDR44, DTHD1, ZNF221, ENOX1, PDGFD, CAMK1G, BCL3, HRNR, OR5I1, KPNA3, TATDN2, PRPF38B, HAVCR2, YARS2, SPRR3, HTR1E, GH1, ATG16L1, PSD3, KRT16, ZDHHC8, OR7A5, ANKEF1, ZBTB46, XRCC6, PROX2, ERC1, MAP3K21, SLC30A10, C5orf34, ERICH6, PRIM1, AMBN, HLA-B, FZD6, ZBED5, B3GNT2, TNPO2, BCORL1, ACE2, MYC, ASB8, FBXO9, ZNF518A, ALG8, DNMT1, NT5DC1, CBLN2, ZC3H12C, CBX1, ADAR, ASNSD1, FNDC8, CT45A10, SYCE2, PPP3CC, HOXD4, RHOXF2, KRTAP15-1, OSGEP, ENPP2, HIVEP2, DEFB124, PTPN22, B4GALT1, HLA-DMA, BBS12, CYP4Z1, KCNH4, CDH17, CAPN10, RCOR1, SOX21, DDX51, CBLN4, GOLGA6A, CDK10, LRRC37A, ARFGEF3, ITGAV, TMEM41A, ANKFY1, RBM47, KPRP, STEAP3, CROCC2, OR8K1, PDE3A, PCDHA3, MTRES1, C21orf58, RHOBTB1, PTF1A, AMDHD2, OR4P4, LENG8, CD300LF, BOP1, FOXO1, CGB1, OR52I1, MGAM, GRIN2D, TUB, POM121C, OR52L1, LSM1, BEND2, PRKAR1B, LONRF2, SALL3, WNK4, ADAMTS13, PRAG1, CCDC112, GRAMD1C, NYAP2, ANKS1A, WNT10B, ANO8, TNIP2, ZNF800, RASAL2, AHSG, RNF43, PEG10, INPP5J, SPATA31G1, EFHC1, UGT1A8, CD37, APOBEC3B, LPO, TP53, KMT5B, ZNF728, PNMA8A, GPR61, ACTL8, DOCK3, RBAK, SLC38A12, ENO4, C1GALT1, FKBPL, FAM13C, FAM47B, CCDC180, NFE2L2, FMO4, EIF4G3, SF3A2, IL13RA2, ACTN1, PXDNL, IVNS1ABP, IFI35, S100PBP, FAM209B, GSK3A, PNPLA8, H1-4, FN3K, ACVR2A, ZNF704, RIMBP3B, ZNF419, GPR160, MELK, NSMCE1, ANKRD40, TRIM3, HNF1A, F11, CCND1, ZNRF3, BCL9, ST6GALNAC3, BATF3, OSBPL9, SLC52A1, RNASEL, GUCY1A2, RCC2, HELQ, BRD2, SLC25A42, FGD6, CNOT7, OMA1, STK35, AIMP2, RNF213, SACK1F, KCNC3, KLK15, CFAP46, PXDN, PTCH1, FZD2, SYNGR2, DHX8, NXT1, PATL1, HOXA7, CEP55, NPTX2, UQCC1, B4GALT6, NEXMIF, ZNF77, SLC9B1, RTN1, CCT6A, GABRP, MGP, WIZ, PPP1R18, CPEB2, EP300, TCF7, ARMC2, SOX7, CSN3, CRYBG1, ZNF48, MMP12, UTP18, TAF6L, NEFM, ANGPTL6, GAS6, HPSE2, HCFC1R1, FIZ1, LEKR1, OR10K2, CRYBG3, KCNJ10, RAD51AP1, BHLHE41, IGSF9, SKOR1, GPR26, OR51T1, SAFB, AASDH, LY75, MTCL1, RPRD2, KTN1, AKAP6, FAHD2B, KMT2B, SDCBP2, CCDC88A, INPPL1, GOLT1B, CHKA, LMX1B, GGT1, CCDC3, KNTC1, CMTM7, CAAP1, KCTD3, CPE, CAMKK2, GATA6, SETD1A, RNF19B, TNFAIP1, FAM110C, UBR3, ZZZ3, CALD1, SNAI1, PRP4K, TPH2, ZNF385C, FOXD4L6, DDX25, HORMAD1, ZNF793, STOX1, ELP2, DNAAF3, ARID2, HNRNPL, UNK, C14orf180, DMBT1, CNTNAP3, NFIL3, PWWP2A, ADAMTS16, CBX8, ACSS3, HAPLN1, PCDHGB4, SPRED1, TCF7L2, EPS8L2, PDZRN4, NPAT, ELF2, MAST4, DSCAM, VPS33A, TAOK3, FAT3, ZNF879, WDFY4, TMBIM1, SAXO5, SLC6A6, PRPSAP1, RYR2, DPF3, UPK1B, KCNK17, TNNT2, MYRF, GARIN5B, AMER1, MZT2B, ZNF676, NOD2, WDR59, ADGRE1, ASB18, NBPF4, PALM, ONECUT3, MAB21L2, RNF103-CHMP3, SLC24A2, SLC26A8, TRIP10, ZNF804B, ENTR1, PTPN12, IFT38, KIR2DL1, TECRL, UBQLN2, TOP2A, HTR1A, KDM4B, KCTD18, LAT2, RTL10, LHX1, RASAL3, DPY19L1, NOAZFP, KCNIP4, SPAG8, CPNE4, EGF, ASB14, PPP2R1A, FBLN2, BAZ1A, SCRIB, UBASH3A, NPAP1, DNAJB13, FGFR4, CENPV, ZEB2, PTPN4, CDK19, MTRF1L, VXN, PPP1R14A, TSPAN10, CCAR1, KLF4, C1orf167, MVK, KHDC1L, CIMIP1, KIAA0825, FSCB, DAZAP1, GRIN3B, ROCK1, CHLSN, GGNBP2, SCNN1A, GLUD2, HBS1L, NUP58, ZNF564, SPINK5, TRANK1, FIRRM, APOL2, PCDHGB2, ZBED11, STAB1, CLEC18C, GJD2, CHST2, PCDHA12, TXNDC16, KRTAP25-1, HHLA1, ASTN2, NEUROD1, LCMT2, SORBS2, PTBP2, ASIC2, CLK3, P2RX1, DLL1, MBD6, KLRD1, CFAP54, HNRNPLL, IGSF5, PCIF1, TRIM47, TKTL1, MARK3, CYP7B1, ZBTB45, CLASRP, CAPZA1, CNNM4, MTFR1, ARHGAP1, RINT1, GMEB2, MARCHF10, APH1B, PCSK5, SPACA5B, GZMA, GDF6, SMAD6, SNAP91, RASSF8, TMEM132D, SLC26A5, TNIP1, C9, JMY, ADAMTS10, ZNF862, CFI, OTX2, NBPF10, TSPYL5, GRIK2, MEOX2, TMEM200C, ANAPC10, TARBP1, CACNA2D3, EPOP, RBMXL2, MAGIX, FSCN1, TYMP, RNF112, LGMN, USB1, TIPARP, AQP8, RERGL, RGS14, FAM151A, LRRC41, PSMC4, H3C11, ATXN1, RGL4, RIMBP3, PCDHA8, CIMAP2, NALF2, BCR, PRKAG2, TTC12, EFL1, TAF1L, UGT2B28, EEFSEC, TMEM247, RABGEF1, MNDA, LMBRD1, PARM1, COL11A1, TKTL2, ANKIB1, POLR2F, CCDC77, TRRAP, CYB5R5, CRACDL, ZBTB7C, HOXC13, PDCD4, CAMK1, PC, AVPR1A, TOR2A, PORCN, PDE6B, MEP1A, TUBA4A, DMTN, CD248, WNT1, GBX1, SPATA31D4, MUS81, COL2A1, OR2M3, ATN1, PRSS1, POU6F2, MED24, REEP2, MROH1, UNC5B, ISLR, IL24, SVIL, TCIRG1, PLXND1, BEGAIN, TAPT1, NUP160, RRN3, SLC61A1, USP6, IGDCC4, DNAJA4, DAGLA, HEY2, ANGEL2, LRTM1, OR8H3, ZUP1, AGAP3, GPR135, EPPK1, AOC1, HOXD3, NRAS, PTPN14, MROH8, SELL, ACTR10, ISM1, TCF7L1, FSD2, CD2BP2, CCDC138, TMEM119, MAN1C1, PRPF31, B9D2, EDAR, DCSTAMP, RNPEP, MYH10, CWF19L2, GBP7, NTNG2, SCN8A, ZNF583, CSMD1, GPR34, DGKE, TTPAL, TTC24, PRAMEF18, CRTC2, TMEM225, GDPD3, FOXN3, POU3F2, BCL11B, CLCN3, LRRC66, CRYGA, PRDM8, CCDC13, NKX2-5, MALRD1, CARD19, CIT, IARS2, ART3, SASH3, RTKN, SLC34A2, ZFP37, PAK4, ZMYM2, GSE1, TAF4, UGT1A9, BOD1L1, PLEKHF2, ZNF142, NTRK2, SCAF4, FCN1, RUFY4, KLF8, HESX1, BARD1, CFAP47, DDX19B, MTARC2, CAMTA2, MTMR8, CSTF2, SLC25A25, GLDC, HCN2, SLC25A28, PCDHA13, GORASP1, SCNN1G, PCBP1, KLHL31, ARHGAP28, DMD, GRIN3A, MUC4, OTOGL, ABHD15, PGR, OGDHL, GNG12, NKAIN3, TRIM37, SLC2A13, C4B, TGIF1, CADPS2, PGM5, CEP192, ANKLE2, ADNP2, ACTR3, DNAH8, CYP2C8, WDR91, NAGK, RLIG1, PIK3R5, CRYBG2, DEFB126, OR4K2, CDK13, STON1, GLIS2, COL9A3, FIP1L1, GPR84, OR51E2, OR10P1, ALG13, CLN5, P3H3, SLC22A17, APOBEC3G, PPP1R16A, ZNF467, TXNRD1, PCDH8, GBP6, TEKT3, NAA25, COL26A1, PIP4K2B, ZBTB48, FTSJ1, AFG2B, CIMAP1D, CA7, EGFR, MMP26, CHRD, ATP2B2, ZMYND8, TTN, SULT1A2, EZH1, PAX1, RBMS3, PIK3CA, PCDHGB1, XIRP1, KLHL4, ZFP36L2, HS3ST3B1, GALNTL5, FNDC1, PDE8B, ADAT1, PCCA, GARIN3, MAP3K11, ZNF425, OR4K14, FBXW7, AXDND1, FSTL4, ALDH2, VGF, NR3C1, PCDHGA10, SF3B4, CTAGE15, RIN3, ATG4D, ALG10B, HMGCLL1, MRI1, SLC25A14, GRID2IP, RDH8, IGFBP3, TGFBR1, B3GALT5, GPM6A, RNF150, TMEM132C, PCDHA4, ITIH2, TAS2R38, LDLRAP1, FOXH1, GP6, STOX2, SPDYE6, ZNF510, DAZL, METTL16, ACOT2, GAB3, SPAG17, TRMU, FRMPD1, OR13F1, ACAN, PPP2R1B, LFNG, NOMO2, WNT16, GRM8, TFRC, FGF12, AXIN2, FBXW10B, IFIT5, PCDHA1, SCAMP1, LGALS14, SPDYE1, CD22, GPR88, GLTPD2, INSR, ALDH16A1, ENPP7, MEX3A, OR7C1, CD101, CATSPERT, RTTN, SRSF1, DNAH7, C1orf141, RALYL, PPP2R3A, CEL, RAB40AL, GLI1, WT1, FMN1, ACVR1B, MMAA, CCDC124, RGS9, PPP1R2, TTC3, SLC9A5, GOLGA6L6, S100A8, SH3PXD2B, TAS1R2, MYCBP2, MXRA8, MAML1, PPM1D, SEPHS2, MSX2, RASEF, BTBD1, UGT3A2, AMMECR1L, ZP4

Column: 12967_2025_6908_MOESM1_ESM.xlsx-sheet_4-Unnamed_11
Genes (351): SYK, VEGFA, HNF1A, ARHGAP17, ERCC3, MYO3B, UNC5B, CASP2, NUAK1, NR2F2, ECT2, CFL1, COL18A1, FOSL1, DNM2, LRP5, RUNX1, RIN1, PIK3C2B, KIF23, CTNNB1, IFT140, ANK1, IDE, SIN3A, MAML1, BRSK2, ITGAE, MCM4, MAP3K11, CRTC1, BMX, IL2RB, RGS19, HDAC4, FGFR4, ARHGEF40, APC, LAMC2, CHST3, PALB2, SYDE2, KAT8, PPP2R2B, PTPRB, GNA14, DSEL, AXIN2, CTAGE9, EP300, RREB1, SLC6A1, NR2E1, TRIO, KPNA6, CNTRL, FGF2, PLEKHG2, HUWE1, RALGAPB, PLCG1, PIP5K1A, DYRK1B, PLAU, EGR1, FAS, EP400, DOCK1, TYK2, INPP5J, SRGAP2, PTPRF, MAPKAPK3, ABR, EPHA3, NOLC1, STAT5B, MMP27, MAZ, GNL3, EML6, TAAR9, MMP9, ARHGAP5, ZFYVE28, CASK, ACTN3, FLT1, FZD8, CCNG2, WDR89, CEP192, IL1A, AGRN, TPX2, LAMC3, CDKN1A, STK10, E4F1, GAS7, ZMIZ2, GLI2, TNFRSF1A, NEO1, NINL, LLGL2, GNG12, FAF1, CD40LG, TCF3, FLI1, COPS7A, RGS10, WDR3, PARP1, RAPGEF1, DYRK2, FZD7, WNT1, SP3, PF4, GNA11, LAMB2, PTEN, RARB, PIK3CA, KDR, LAMA2, FAIM2, ADA, GABRA5, OAS1, BIRC2, CLCF1, ZFHX3, TNK2, ITSN1, PIK3R1, TRAF4, SNAI1, TFE3, KLF8, PPP2R5E, SOST, DRD5, PLAT, RALGDS, ARHGEF19, SIRT3, PIK3R5, KAT7, POGLUT1, SOCS1, SLC6A11, PCSK7, DACT2, CKAP5, ARHGAP24, RAPGEF2, ANKAR, VAV2, PPP2R1A, MAPK10, GRK5, ARID1B, ZBTB33, PPARA, LAMA5, EPHA2, CARD11, BRAF, PLXNA1, SKI, DNMBP, NFIA, SNW1, BDKRB2, MYO1D, ARHGAP30, FGF13, ACTA2, AP2M1, SHD, DUSP9, MMP2, BMPR2, OPRK1, GIT2, BCL2A1, S1PR4, RGS9, CLASP1, OR13G1, BMP8A, PPARGC1A, PIP5K1C, POLR2D, FANCC, CXCR4, KIF21B, CELSR1, COL6A3, POU4F2, NTF3, CBLB, ATM, SLC24A1, WT1, TP53BP1, MYH8, KALRN, CUL1, IL21R, CTBP1, ACTG2, OR14I1, TRPV2, MCM5, IL6R, HES1, ADCY3, ACTA1, CTNNA1, AAK1, EML1, MAX, KRAS, CAPNS2, ARHGEF11, BSG, SMO, JUP, CTSD, LIMK1, A2M, WNT11, HDAC7, SENP3, TNFRSF10C, IHH, KDM1A, CCND3, ITGA7, CTAGE4, AMBRA1, RASSF1, ACVR1B, PCSK6, NCOA3, AR, CSNK2A2, ITK, LRP1, RELA, PRDM14, KAT5, FZD6, ABL1, CCNF, ITGB7, TCF7L1, SSRP1, CDC37, CHST11, GRAP2, NCOA6, HIPK3, IFT172, CAMK2G, MRTFA, SRGAP1, MYO18A, KCTD11, MCM7, CHST12, ACTN4, ANAPC1, PSMB9, ARF1, BARD1, SUPT7L, CTCF, ADH1B, ACTL9, ARRB2, ARID4B, DDIT3, TADA2B, HSPA2, AGT, ARMC3, MYH10, CDK16, WNK4, BLK, MAPK8, EPHB4, HSPA1L, ITGB2, ARHGAP6, UST, DLL4, CDK5RAP2, NRAS, GMIP, ITPR2, RASA3, THBD, NLK, CEP72, DOCK10, PIP4K2B, DACT1, NUDC, NOTCH3, MMP11, TPCN1, SRGAP3, NOTCH1, PPP1R14A, ING2, HS3ST4, S1PR3, CDH1, NUP214, IFNAR2, TUBB4A, TP53, CDC25B, UBE2E2, DDB1, PSKH1, DUSP22, CBLC, SOCS6, ZAP70, MYO1B, CASR, JAK1, DKK1, PSEN2, RFX1, GRIN2D, GABRA4, GATA1, RPA1, WNT10B, ACTRT2, CHRM1, FOXO4, TNFSF10

Column: 12967_2025_6908_MOESM1_ESM.xlsx-sheet_4-Unnamed_12
Genes (165): KCNAB3, TICAM1, GTPBP4, EAF2, CDH10, TMOD1, SNTB2, CD79B, ORAI3, RTN4IP1, F2RL1, SLC30A6, KLF3, TAF6, SP110, TCIM, GALM, UBE3D, RAB23, CATSPERG, SELENBP1, ZNF709, SPATA31G1, ZC4H2, ITPR2, FRY, WNT3, DNAH2, CEP104, THEMIS, SLC25A44, MTX1, PDE8A, ZBTB5, NFASC, NFE2L3, CREB3L4, UPK1B, CBX1, SCOC, PNO1, EVI2B, PXYLP1, DHDDS, MVK, KIF13A, SLC3A2, PIP4K2B, TRIM7, PMS2, STX5, PITPNC1, STS, TGIF1, PKP3, GDA, PPP3CA, GPR162, AADACL4, PAPLN, APOA2, ATP2A1, SLC20A2, DNAJC12, CCDC57, POMK, LOXL2, B4GALNT4, HMGCR, FAM78A, ATOSB, ITGAL, MCC, SNX20, TEX101, CHD5, C1orf159, MAK, SIL1, C2orf76, FAF2, BTLA, NIPBL, DAZAP1, ANKRD46, KANSL2, CPT1A, STRADA, NOP58, CREB1, KCNIP2, CKAP2, MRPS31, STK17B, ARHGEF11, FOXK1, SYT6, SMCHD1, RNASE13, MKX, IGF2BP2, SLC22A1, SLC25A30, PPME1, ACTN3, ZMYM4, ANXA5, LDHAL6A, ACACB, AKT2, C11orf65, USP32, AP2A2, FRMD6, LRP1, ARHGAP11B, RNASET2, SLC35D4, ZNF786, SNX25, COPS7A, MYO10, RBM6, LTBP2, PUS7, NOL6, WDR19, MYCBP, RING1, MLLT3, CALB1, LAMA2, ATP6V1H, DGCR2, CAMKV, WDR43, LIN7A, CFAP91, NUBPL, CAMK4, ZNF638, PBRM1, UBE2G2, GET3, LMBRD2, MYH14, S100A7A, AFAP1L2, SLC25A14, MTFR1, FSIP2, NOSTRIN, ATPAF1, SYVN1, TGFBR3, TGM2, NLRC5, GRWD1, IKZF1, GLB1, ITGA7, PRDM1, RARB, OXSR1, PRP4K

Column: 12967_2025_6908_MOESM1_ESM.xlsx-sheet_4-Unnamed_13
Genes (181): CDH9, TNR, LAMA1, FBXW7, HSPG2, FBN2, PTPRT, CACNA1E, CDH10, DMD, CREBBP, HUWE1, PAPPA2, CHD8, ANK3, PRKDC, LRP2, ATM, SYNE2, PCDH17, VWF, DOCK3, MYO18B, NFASC, DOCK2, EP400, MYH9, BIRC6, PTPRK, NIPBL, ANKRD11, DYNC1H1, NAV2, PAPPA, MKI67, GLI3, MAGEC1, COL6A3, EVC2, TNXB, SMAD4, AKAP12, TP53, CEP290, LRP1, ROS1, USP9X, AKAP6, ZNF423, PKHD1, AKAP13, RELN, ARID2, APC, LAMA3, RIMS2, CELSR1, IGF2R, ACVR2A, CMYA5, AHNAK, PCLO, FRYL, PEG3, BSN, TNS1, SVEP1, MAP1B, ASH1L, PCNT, DLGAP2, BNC2, STAB1, AKAP9, MYH14, ROBO2, PTPRZ1, HERC1, KCNB2, VCAN, ITPR2, NBEA, RP1, APOB, FBN1, SPTBN1, MACF1, SVIL, CDH23, LPA, COL11A1, TAF1L, ABCA1, PRUNE2, SPEN, ADCY8, BCL9, FN1, MYO3A, SOX9, CELSR2, TNC, NEB, LRP1B, ARID1A, SYNE1, GRIN2A, FLNA, TIAM1, CNTNAP2, FAT4, ABCA4, F8, CACNA1D, OBSCN, MYCBP2, KRAS, FLNC, ERBB4, ACACB, NOS1, CUBN, TG, SCN2A, HECW1, PIK3CA, DLC1, FLG, ATRX, DYNC2H1, LAMA5, DYSF, NCOR1, ARFGEF1, DSCAM, LAMA2, SACS, MBD6, SHANK2, PLXNA1, MAP2, CACNA1C, COL5A1, HERC2, ALMS1, NRXN2, DCC, CHD4, PLXND1, SCN3A, DSCAML1, MYO15A, PDZD2, CTNNA2, DST, BRAF, RIF1, ITPR3, CACNA1B, ASPM, CACNA1H, ROBO1, NRXN1, ACACA, TRIOBP, KALRN, RIMS1, FASN, COL7A1, CACNA1A, CNOT1, BRCA2, TRPS1, ANK2, USH2A, PCDH18, NUP205, MYH13, TRRAP, SCN5A, MEGF8

Column: 12967_2025_6908_MOESM1_ESM.xlsx-sheet_4-Unnamed_14
Genes (614): FLT4, BRAF, NYX, IFT46, ASPNAT, KLHDC1, NKX2-5, SNTA1, TRAIP, TNPO1, SOX7, RPL22, TMCO6, GAB4, APC, SRSF1, TNFRSF13B, FAHD2A, STAT3, TMT1B, ARHGAP1, SLC25A40, SENP8, EPHA2, ZNF789, SLC27A2, FAM167B, HSD17B2, SEC61B, CBX3, GBX2, VPS33A, CBX8, APEX1, OR7C1, BDNF, MRPS11, HMX3, ZNF844, PAPOLA, PLAGL2, GCNT2, SLC7A5, TMEM74, YARS2, CYTL1, PPP1R14A, NBL1, TNFRSF19, GJA1, UFSP2, TAS2R1, SLC44A4, XRCC5, KLF3, WNT16, AZIN2, RNF43, COX11, PPP1R16A, TONSL, CTHRC1, SLC25A14, ZNF732, TMEM140, NOD2, KCNK17, BCL10, DOK5, OR8G5, TMEM217, RCOR1, OR10J5, RPAP2, TADA2A, PLK1, LDHC, KRT37, RMND5A, ESCO2, SPAG4, ZNF701, OTX2, AQP8, LRPAP1, PRAME, SGK3, ACVR2A, ZNF513, DDX19B, OR51D1, HOXD3, RPAP3, RALYL, CATIP, WDR5, LARP4B, B4GALNT3, RAD51AP1, KCNK13, MR1, KRT1, TBC1D22B, DNM1, CUL2, ZNF791, FIP1L1, ZCRB1, CENPN, FECH, MTA3, ESD, SMPX, DDC, NXPH2, SNX10, LPL, DNAJB12, B2M, FAM13B, TMEM100, ZNF597, PGAP4, HCRTR2, TP53, TRMU, SLC25A36, LEO1, SYCE2, DPF3, TUBA4A, MAGIX, KRT4, ANKRD65, PDYN, PPP2R1A, DEFB126, APOBEC2, GREM2, GPR160, SDF2, ZNF613, SAFB2, KRTAP19-5, ZNF583, ZFP36L2, PRKAA2, VTI1A, RSPO2, RAF1, SVOP, HPCA, RAB11FIP5, ADCYAP1, FLYWCH1, KRTAP19-3, PRAMEF10, HP1BP3, ALG5, FOXF2, NRAS, RAPGEF6, CCSAP, SPDYE6, WNT11, CHI3L2, TRMT44, KCNIP4, KCTD1, PPIL4, CNTNAP3, ISG20L2, DMRTB1, ZPR1, NKAPL, F7, FAM151A, SULT6B1, FAM234B, RBAK-RBAKDN, RP9, TGFBR2, CALB2, NPTX2, TOP2B, VNN2, VPS33B, OSGEP, ZNF540, RNF25, SGCZ, RNF103, TST, LIM2, B4GALNT1, FOXR1, MXD3, CRYGA, ETV3L, FAHD2B, ZNF668, GJB3, ZNF570, FBXW7, UGT1A9, CCL23, CCDC34, TFCP2, MACIR, MPI, PCGF5, TRIM23, PHYKPL, CUEDC2, AXIN2, SELENOP, RAVER2, ERICH5, ACTC1, RASSF4, ZNF48, SMAD2, PPP1R36, SPACA9, ARK2N, DYRK1B, EMC7, VANGL1, PLCZ1, OR2Y1, TTC23, VEGFA, PRSS35, THYN1, HSPA14, UGT1A6, IRGQ, OSTM1, ZNF556, SLC25A18, MAP7D3, CACNG3, MLLT3, KCTD9, XYLT2, TCF7L2, UBQLN2, BTN3A2, C14orf180, SYT4, IL24, PSEN1, KATNBL1, AKR1C4, TMEM147, CYP4Z1, IHH, DAZAP1, CEACAM4, RTL10, TMEM247, SNAPC2, PDIA5, NMUR1, TRAF5, MRPL32, ANKRD23, OR51E1, KRAS, CAB39L, ALG12, RAB40C, TRAF3IP3, GJC1, ZNF862, GGTLC1, CYP17A1, NCOA4, PSG8, SPG21, CLASRP, CAST, PPP1R26, STK11, OR3A1, PTEN, E2F4, LSM14A, ZNF266, RALA, SSBP4, ATG7, BSND, PIGA, DENND2A, FAM78B, ING3, SLC43A3, GLI1, CAPSL, UBA1, LMX1B, SLC16A9, B4GALNT4, HAPLN1, KCNJ9, ANKEF1, WNT1, PWWP2A, PSMD6, ZBTB35, FAM209B, SLC39A8, FHIP2A, CDX2, ZIC4, ZNF212, R3HCC1, NR5A1, BAIAP2L1, OR7D4, SSBP3, FOXD4L6, GNRH1, C19orf18, LDLRAP1, DNAJC5G, VASH1, ST6GAL2, THEMIS2, HMGN5, FKBPL, LIAT1, ETV6, PIK3CA, DYNC1I1, DLAT, LRRC42, ZNRF1, IKZF5, MIS18BP1, ATRIP, CEACAM6, MYCN, FFAR4, ST6GALNAC3, HS2ST1, CIMIP1, LRRC27, VARS2, IFT54, FRG2, DUSP22, SCAF4, FIRRM, HCFC2, BTBD8, ACKR4, PPP1R2, BARD1, CRYM, OR52A5, PCMTD2, CASTOR2, UGT1A7, OR52L1, VWC2L, GABRB2, BDKRB1, ARL14EP, ALDH1A3, OR1A2, CAMK2D, NT5C3B, SLC7A10, BRD2, CA7, MBD6, EIF3J, MIP, GNA11, PPP1R42, MTM1, SGK2, TSPAN10, GOLM1, STX8, ARHGAP10, POPDC2, C1orf116, SDCBP2, SERPINI1, TPM4, PHACTR2, CPA1, SLC35F4, TNFSF11, GJD2, CLEC18C, LRRC3B, MBOAT2, NME9, OR2A2, LRRC52, FNDC5, ADSS2, TMEM174, FSCN1, TSLP, NR2F1, ERBB3, MAP6, MVK, BKGD, RNASET2, LPAR6, ENPP7, GLIS2, ORC5, ZNF501, STX12, KCNA4, CYC1, KRTAP4-1, COPS7A, SMAD4, PNRC1, FBXW8, PLAAT4, NPY, GPR63, PACSIN3, SUGCT, ZNF557, JMY, RING1, SPATA31D4, H2BW1, AP1M1, PCDHGB1, LHX5, RAB40AL, GPR20, NPAT, PROX1, ZNF549, NR4A2, HOXD4, DMTN, SOX21, AADACL4, PIP5K1B, CENPA, EFHC1, LDLRAD3, ARSK, NDC1, SNAPC1, TIMM50, SULT1A2, ISM1, GRAP2, PPIG, ST8SIA6, PDCL3, GBP3, SQSTM1, TSPAN2, SLC60A2, PSMD5, PCBP1, IRF5, RGS18, OR8K1, AVPR1A, TSLIG3A, HECA, CCDC160, SPAG6, UGCG, GHDC, ALDH5A1, FABP2, RNASEL, MYEOV, E2F3, IRAG2, ADIPOR2, ZNF80, UBB, GPR142, GDAP2, GMNC, CTSZ, ZNF711, STEAP3, KCNJ11, ZMAT2, SPATA31G1, PSD, ARL2BP, CYP27C1, PLA2G15, TAB1, ASB17, ACAT1, LRR1, GNG12, HNRNPL, NUCB2, ZBTB7A, HHLA2, AADACL3, PCYT1B, OSCP1, RIT2, TMEM121, PPP2R3B, PPCS, IL23R, MGST1, AMER1, ZBTB7C, ADAM32, MMP17, BAG4, AGGF1, JPT2, NPVF, LHX1, VRK2, COQ6, TTC23L, TAFA1, NMI, HTR1E, HOXC4, MSX2, RTL8A, SNAI1, LHX4, CPB1, CDK9, PRP4K, OR10V1, CIMAP1D, HPSE2, GPR174, TICAM1, SMO, SYN2, SETD7, GNAS, MIDEAS, RTCB, SLC30A10, TES, DOCK3, PRKAG2, TCEAL5, HLA-DMA, TOP6BL, ACTR6, PSG6, EGR2, TMEM35A, NBN, PTPN11, KRTAP25-1, SLC35F1, ST3GAL3, CHLSN, LGI4, MRPS7, OLAH, CCDC198, KRT16, PRTN3, RAMP3, TOP3A, TIPARP, BCL9, POLDIP3, TMEM119, ZNF30, RNF115, NT5DC1, CFAP299, UPK1B, DUSP16, MYCT1, SPN, TCP10L, FGF12, MEP1B, SLC37A4, TPD52L1, LRRN2, DCAF4L2, EIF4A2, LYZL1, ACAP1, GBP2, EBAG9, CD200, ASB16, SF3B4, PRM2, GCK, MRPL47, CELF2, LY75, CTSD, NTAN1

Column: 12967_2025_6908_MOESM1_ESM.xlsx-sheet_4-Unnamed_16
Genes (368): NPHS2, SOX9, IRS1, VIRMA, ATXN2, PFKM, DYNC1H1, HNF4A, DIDO1, AHNAK, PREX1, PCNX3, DDX10, TSPAN3, DDX46, RSF1, SHQ1, IRS4, H2AC8, ZNF136, RBM14, CEP68, PSMD2, CLSPN, TFCP2, USP9Y, USP37, CFTR, BCL9, ZBTB1, BCL10, PHACTR4, DZIP1L, GCLC, INTU, ATM, PHIP, JUP, IDH2, CHD1, COIL, MED1, PIKFYVE, SMC1A, BRCA1, GRB14, VPS52, MCM4, GOLGA5, DNAJC6, DERA, SLK, GNL1, PRP4K, SPAG17, BAZ2B, MYB, TNRC6A, DNTTIP2, DYRK1A, SLAIN2, TP53, NCOR1, IREB2, CTR9, TAF3, DOCK8, CCNL1, USP10, ARID5B, ABCC5, NFE2, LARP1, MSL3, R3HDM1, TUBA1C, TFIP11, USP19, PLK1, MRPS2, PSME4, REV3L, PARP1, GFPT1, NSD1, MYO3A, SPHK1, ACE, USP34, PTK6, HADHA, BLM, CASKIN2, PPFIA1, CENPF, PARS2, SCAF11, ZNF670, ZNF92, SLU7, PSMC5, DNM2, CLTC, UBR4, MTCL2, ULK1, WDR55, INF2, RIPK2, GTPBP4, MYH8, ARHGAP29, KAT7, ADNP, NOC2L, UTP25, FANCI, PIK3R4, SEMA5A, AMD1, CTNNA1, ARID1A, GLI2, TIGD4, KCTD3, FBXO45, UBR5, MAP1B, POU2F1, BCL6, MYH1, AKAP11, USP9X, PFAS, PRRC2A, NEB, IMMT, ABCB1, ZNF587, PPP3CC, ME1, UMPS, SBNO1, EP300, ZRANB3, ITGB4, XPOT, APC, MPHOSPH10, ATN1, PCF11, STAT1, UBA2, SEMA3D, ALDH9A1, AP3S1, OSBPL8, VAV1, HDAC1, CCT2, SPG11, SART1, HERC2, PAICS, CARD11, HSPA1L, NEK2, LEMD3, PDS5A, TEC, ZBTB21, SH3KBP1, CREBBP, ATP2B4, WRN, MYD88, CD180, IFITM2, BICD2, TP53BP1, UBE2J1, KLHL6, PELO, ZNF391, PCM1, ACSL3, TTK, TCOF1, SAFB2, TRPM7, ALMS1, CNOT1, PYGL, PRPF6, EIF5, NSRP1, RBBP6, SMC4, FGA, SH3RF1, RIN1, LMNB1, BIRC2, DLG5, WDHD1, RICTOR, ZNF91, MAT2A, FOXO3, NXN, WDR48, MMP2, HM13, ARHGAP21, MAP2K2, USP28, SUPT16H, PPFIBP2, NRAS, HUWE1, PTPN14, SPIN1, ZSWIM3, FLII, MRPL39, SASH1, KIAA1671, PABPC4, MEF2C, RAB7A, RPS6KA3, LRCH2, DLX2, RPS6KC1, PHRF1, ZW10, BACH1, NUP155, MYH15, TRRAP, RUBCN, SORBS2, SALL3, GLI3, MEF2D, CADPS, PTEN, EIF4G1, PRR12, MDC1, FOSL2, MYOF, MIDEAS, ACSL4, PPFIBP1, RANBP2, RAD54L, FSD1, C2CD2L, RHOBTB3, EPB41, CUL4A, NUP205, BZW1, SON, ATP2B1, NCBP1, TOP2A, PSMB3, NEDD1, RBM26, ESR1, SCAF8, TRIP12, ZNF564, TSEN15, SAMHD1, STK11, CDK12, PLCD1, PDCD6IP, TOP1, WDR91, VPS13D, LRP1, PLXNA3, THRAP3, SREBF1, PNN, SYNCRIP, SESTD1, SYNE2, BAZ1B, ARPC1B, MKI67, POLR2B, NAT10, NIBAN1, LARS1, SI, PJA1, NOP14, MAGI3, IGF2BP3, RASA1, NES, RAI14, PTPN13, LRBA, ILF3, YTHDC2, MAP2, JAK1, TACC3, KCNK18, PAPOLA, ZNF714, HNRNPUL2, PPM1B, SF3B1, PLD1, NAMPT, YEATS2, PDIA3, SMCHD1, SYNPO, NUP88, ZNF281, BCLAF1, LIG1, SCAF4, TTN, DCAKD, FLT3, SGSH, SMAD4, INTS4, MARVELD2, METTL14, RAD51AP1, ITGB2, ESRRG, CHD8, IMPDH2, PITPNM3, DMXL1, PSMD1, FRYL, CEP164, CPS1, CIT, CLTCL1, SHROOM2, CAPRIN1, ZMYM4, BNC2, SPEN, TBC1D10B, SETD2, HSP90B1, ZNF609, GLE1, INTS7, WASHC2A, MAP7, EIF3D, NCAPD3, HSPA4

Column: 12967_2025_6908_MOESM1_ESM.xlsx-sheet_4-Unnamed_17
Genes (30): ARPC2, C1QA, COL1A1, HSP90AA1, EGR1, SMARCC1, CDC42, CACNA1B, IFNAR2, MYLK, HLA-A, FABP1, ACTB, SFN, TIMP1, DCN, B2M, MYL9, FLNA, EEF1A1, ITGA4, CYCS, PCK1, HMGCS2, RPS6, SMARCC2, COL1A2, TFPI, COL3A1, HSPA5

Column: 12967_2025_6908_MOESM1_ESM.xlsx-sheet_4-Unnamed_18
Genes (60): SLC40A1, NUCLEOLIN, SETD1A, MYEF2, SPHK1, ZSCAN18, FRMD4A, BCAR3, PRKAA1, SLC35F5, KRT83, SPATA31A1, RASA4B, VWA5A, KPNA7, ZNF362, OSBPL1A, SLC2A8, IQCN, KPNA4, RSKR, STT3A, NSA2, APC, MIGA2, GTF2IRD1, PPHLN1, RAB33B, CDK20, TRIM48, HACD1, TOP3A, ATAT1, FZD1, ZKSCAN5, BMP4, ZBTB17, PRRG1, SERPINA7, DDX53, LRRC59, MRGPRE, OR8B12, ADD2, TMEM164, ST7, MAK16, TUBB2A, BTN2A1, LTBP4, MNT, CNOT4, PARD6B, FUT3, MPZL3, RASGRP4, NBPF3, DMAP1, CCDC191, OR4S1

Column: 12967_2025_6908_MOESM1_ESM.xlsx-sheet_4-Unnamed_19
Genes (67): LILRB1, ZDHHC15, CMYA5, ZNF385B, ADGRF5, ICA1, LRP1B, CDK8, SYTL1, TEX15, RPF2, AMY2A, AVPR1B, TUBA1B, OR2G2, ZFP36L2, ATF1, MUC4, ZXDA, NRXN1, NRAS, RP2, CD163, NLRP7, HIRIP3, ECE2, DST, PTPN11, PSG3, C11orf65, SCP2D1, NECAP2, PIK3CA, PEX3, DNAAF10, GALNTL5, APC, CLEC4E, DCLK1, ABCD2, TP53, IGF2BP2, KLHL1, HSD3B1, GPR158, ZFP30, MUC16, KRAS, NFATC2, GOLGA6A, ADAMTS12, AQP6, TTN, DNAL1, CHAMP1, WNK3, SACS, MRC1, PRICKLE1, SLC13A3, SMAD4, ZFPM2, PKHD1, ZNF622, NCAM2, DCDC2, PAX5

Column: 12967_2025_6908_MOESM1_ESM.xlsx-sheet_4-Unnamed_20
Genes (9): POLA1, COL1A2, FBXW7, PIK3CA, ATP5MG, CTPS2, TP53, KRAS, APC

Column: 12967_2025_6908_MOESM1_ESM.xlsx-sheet_4-Unnamed_21
Genes (315): FHDC1, DNM3, ZNF594, ZNF585A, CRYBG3, DOCK3, FRMPD3, KCNC2, THSD7A, TUT7, MCF2, ZAN, TNXB, SPEG, ARID1A, ANKS1B, ADAM22, ERBB2, CPS1, PCBP1, CELSR3, ADCY8, IREB2, BRWD3, PIK3CA, CUBN, NOTCH3, CSMD3, KSR2, VAV1, SEC14L1, TPO, TNFAIP3, ZNF730, TMEFF2, ADGRV1, ATG2A, ATP2B1, FAT1, PCDHA3, USP51, UBQLNL, COL7A1, GCC2, PRG4, FREM1, EPHA3, ZNF578, CDK12, ANKRD52, NBEAL1, ZNF879, TCERG1, CACNA1F, HMCN1, DCHS1, ADGRB3, PYHIN1, LRRTM2, CDH9, CTNNB1, PCDHGA12, TMPRSS11A, COPB1, CDH2, IFIT2, ZNF551, CPXM1, KCNQ3, AGAP2, PDE3B, VLDLR, CLASP2, KL, MYH2, ADAMTS12, LRP8, SPINK5, CKMT2, DYNC1H1, PCDHB4, DUOX1, VWA8, ZNF91, SIGLEC1, RANBP2, HACE1, ACTL7A, ANKRD17, DGKK, TRPC7, CYFIP2, ITPR1, CACNA1B, BDP1, CAD, FLNC, ADAMTS18, COL4A5, SYNE1, DENND5B, MEGF10, AASS, NEBL, PCDHA6, ZNF544, RIMBP2, MYBPC2, SBNO1, PCDHGB2, CRTAC1, TRPM6, PKHD1L1, NRAP, ZNF184, FBXW7, TEX15, TNC, RIMS2, ZNF333, TNN, IGF2R, ZNF709, ZKSCAN7, SALL3, C4BPA, EP400, COL28A1, SMC4, KATNAL2, LAMA4, FAT2, YLPM1, TRPA1, BMAL1, KIDINS220, NPAP1, KAT6A, FREM2, HCN1, TLR10, VCAN, FMN2, ZNF117, ZNF251, NEB, INHBA, RP1, SIGLEC10, EVC2, PCDHGB3, CDH23, FAM47C, ZNF311, C6, SLX4, PCDH19, LAMB3, CSMD2, ST3GAL6, CR2, AFDN, FN1, NCAM2, MEGF11, PRRC2B, PCDHB2, ABCC9, SLCO6A1, DAPK1, PPFIA2, LAMA2, DNAH3, ALK, MED12, LRBA, HERC2, PNPT1, ZNF208, ADGRE1, MKI67, DLG2, ASXL2, VPS50, SIK2, SCUBE2, ABCB4, ZFP37, COL6A1, PCLO, WDTC1, PCDHB16, ITGAX, ZNF678, TOPBP1, PCDHA1, ZNF570, SNCAIP, ZNF506, ZNF658, LARGE2, TCF7L2, DHX36, LY75, SEMA5A, DMD, VTN, PCDHB6, DNMT1, VPS13A, NHSL2, GRM8, PRKCG, DGKI, ADGRA3, FRY, AXIN2, WDHD1, UNC5D, PBRM1, LILRB1, SNTG2, TSPEAR, CHD8, DLL1, NR4A3, ADAM28, CSMD1, ZNF479, SLC12A6, BAZ1A, STAB2, ZNF7, SH3PXD2B, CTNND2, PLXNB3, CFTR, NBPF15, APC, PHF3, DNAH2, TP53, ITIH6, MSH2, CR1, PCDHGA5, ZNF493, KRAS, PKD1L3, DNAH10, DMXL1, ERBB3, ZNF197, RAG1, MACF1, USH2A, NELL1, EP300, GALNT2, PPEF1, PLXNC1, ARHGAP10, OBSCN, PCDHGB1, PCDH11Y, FAT4, CFHR5, AKAP13, CATSPERT, PDPR, SPTBN5, TTN, PIK3R1, GLUD2, CFH, ZNF441, CERS3, CNTNAP4, PITRM1, GRID1, ACACA, DICER1, NBEA, ABCC11, SDK1, SCAF4, COL15A1, DENND2C, FANCI, DNAH11, SCN1A, CACNA1A, NUP98, OGDHL, SLFN13, PCDHGA9, SYNE3, ATP8A1, PCSK2, TBC1D4, STAG1, LOXHD1, ZSCAN20, FBN2, ZNF721, DENND1A, CACNA1I, ADGRB1, COLGALT2, ZNF160, BACH1, CNGA3, XIRP2, FLG, ESR1

Column: 12967_2025_6908_MOESM1_ESM.xlsx-sheet_4-Unnamed_22
Genes (8): TP53, FBXW7, DNM3, KRAS, SMAD4, NRAS, YTHDC1, KIAA0408
